Paper: PMC6044369 (part 3 of 3)
Source: Rummagene, which extracts columns of genes from supplementary tables. Genes are given as human symbols even where the study used another organism, and not in the table's order.

Column: oncotarget-09-29162-s002.xlsx-TableS6E_Redox_proli_genesets-Unnamed_41
Caption: 13X sequence coverage for the normal sample, with a fragment coverage at approximately 21X (**Supplementary Table 1A**)
Genes (16): ATP6V1G3 CDKN1A CEP192 CEP41 DBF4 DCK DNM2 HMOX1 IGFBP2 KIF4B MDM4 NNT PCNT PDIA6 PGM1 POR

Column: oncotarget-09-29162-s002.xlsx-TableS6E_Redox_proli_genesets-Unnamed_42
Caption: 13X sequence coverage for the normal sample, with a fragment coverage at approximately 21X (**Supplementary Table 1A**)
Genes (16): ATP6V1H CDKN1B CEP55 CEP57 DCLRE1B DHFR DPEP1 HSP90B1 IGFBP3 KLHL13 MUC1 PARP1 PDILT PIBF1 PKLR QDPR

Column: oncotarget-09-29162-s002.xlsx-TableS6E_Redox_proli_genesets-Unnamed_43
Caption: 13X sequence coverage for the normal sample, with a fragment coverage at approximately 21X (**Supplementary Table 1A**)
Genes (16): CEP63 CHAF1B CITED2 COX10 DCTPP1 DHFR ECT2 ID2 IL6 KLHL9 NPM1 PHGDH PKM PLK2 PRDX4 SPR

Column: oncotarget-09-29162-s002.xlsx-TableS6E_Redox_proli_genesets-Unnamed_44
Caption: 13X sequence coverage for the normal sample, with a fragment coverage at approximately 21X (**Supplementary Table 1A**)
Genes (16): CEP70 CHEK1 CLK1 COX11 CXCL8 DDX39A E2F1 ENDOG IGF2 LZTS2 PCBP4 PTGES2 PTPA QDPR SRD5A1 TPI1

Column: oncotarget-09-29162-s002.xlsx-TableS6E_Redox_proli_genesets-Unnamed_45
Caption: 13X sequence coverage for the normal sample, with a fragment coverage at approximately 21X (**Supplementary Table 1A**)
Genes (16): CEP72 CHTF18 CNOT7 COX15 DEK E2F4 EP300 IGFBP1 JUN MAP9 PCNA PRC1 QSOX1 SIRT1 TP53I3 UEVLD

Column: oncotarget-09-29162-s002.xlsx-TableS6E_Redox_proli_genesets-Unnamed_46
Caption: 13X sequence coverage for the normal sample, with a fragment coverage at approximately 21X (**Supplementary Table 1A**)
Genes (14): CEP76 CKAP2L COL4A5 COX17 DEPDC1 E2F6 EPAS1 IGFBP2 L1CAM MITD1 PIDD1 QSOX2 RAB11A SIRT2

Column: oncotarget-09-29162-s002.xlsx-TableS6E_Redox_proli_genesets-Unnamed_47
Caption: 13X sequence coverage for the normal sample, with a fragment coverage at approximately 21X (**Supplementary Table 1A**)
Genes (14): CEP78 CLSPN COL5A1 COX4I1 DIAPH3 E2F7 ETS1 IGFBP3 LDHA MYH10 PLAGL1 RACGAP1 SELENOS SIRT3

Column: oncotarget-09-29162-s002.xlsx-TableS6E_Redox_proli_genesets-Unnamed_48
Caption: 13X sequence coverage for the normal sample, with a fragment coverage at approximately 21X (**Supplementary Table 1A**)
Genes (14): CETN2 COL5A2 COX4I2 CRTAC1 DLGAP5 EIF4E ETV5 ITGB2 LRP8 MYH9 PLK2 RAN SH3BGRL3 SIRT4

Column: oncotarget-09-29162-s002.xlsx-TableS6E_Redox_proli_genesets-Unnamed_49
Caption: 13X sequence coverage for the normal sample, with a fragment coverage at approximately 21X (**Supplementary Table 1A**)
Genes (14): CHEK1 COL5A3 COX5A CTPS1 DNMT1 EIF4EBP1 EZH2 KRT14 MIF NEK6 PLK3 RCC1 SIRT5 SLC11A1

Column: oncotarget-09-29162-s002.xlsx-TableS6E_Redox_proli_genesets-Unnamed_50
Caption: 13X sequence coverage for the normal sample, with a fragment coverage at approximately 21X (**Supplementary Table 1A**)
Genes (14): CHEK2 COX5B CP CYP39A1 DONSON F3 FBXO5 KRT18 MMP13 NEK7 PML RHOA SIRT6 TMX1

Column: oncotarget-09-29162-s002.xlsx-TableS6E_Redox_proli_genesets-Unnamed_51
Caption: 13X sequence coverage for the normal sample, with a fragment coverage at approximately 21X (**Supplementary Table 1A**)
Genes (14): CKAP5 COX6A1 CTSD DACH1 DSCC1 FABP1 GFI1 KRT19 NFKB1 NOX5 PPP2R5C SBDS SIRT7 TMX2

Column: oncotarget-09-29162-s002.xlsx-TableS6E_Redox_proli_genesets-Unnamed_52
Caption: 13X sequence coverage for the normal sample, with a fragment coverage at approximately 21X (**Supplementary Table 1A**)
Genes (14): CLASP1 COX6A2 CXCR4 DCK DUT FAS GPR132 LDHA NUSAP1 P4HA1 PRKDC SMC1A SORD TMX3

Column: oncotarget-09-29162-s002.xlsx-TableS6E_Redox_proli_genesets-Unnamed_53
Caption: 13X sequence coverage for the normal sample, with a fragment coverage at approximately 21X (**Supplementary Table 1A**)
Genes (14): CNTRL COX6B1 DCTD E2F8 FER GSPT1 LEP NSG1 PDGFB PIK3C3 PRMT1 SMC3 TMX4 UGDH

Column: oncotarget-09-29162-s002.xlsx-TableS6E_Redox_proli_genesets-Unnamed_54
Caption: 13X sequence coverage for the normal sample, with a fragment coverage at approximately 21X (**Supplementary Table 1A**)
Genes (14): COX6B2 CSNK1D DDIT3 DEPDC1 EED FOS HINFP LOX PFKL PLK1 RBL2 SPAST TXN UXS1

Column: oncotarget-09-29162-s002.xlsx-TableS6E_Redox_proli_genesets-Unnamed_55
Caption: 13X sequence coverage for the normal sample, with a fragment coverage at approximately 21X (**Supplementary Table 1A**)
Genes (13): COX6C CSNK1E DDIT4 DIAPH3 EIF2S1 FOXO1 ID2 LRP1 PFKP PRC1 RBM38 SPC25 TXN2

Column: oncotarget-09-29162-s002.xlsx-TableS6E_Redox_proli_genesets-Unnamed_56
Caption: 13X sequence coverage for the normal sample, with a fragment coverage at approximately 21X (**Supplementary Table 1A**)
Genes (11): COX7A1 DKC1 ESPL1 FOXO3 ID4 MCL1 PGF RAB11A RFWD3 SPICE1 TXNDC11

Column: oncotarget-09-29162-s002.xlsx-TableS6E_Redox_proli_genesets-Unnamed_57
Caption: 13X sequence coverage for the normal sample, with a fragment coverage at approximately 21X (**Supplementary Table 1A**)
Genes (13): COX7A2 CUL1 DKC1 DNAH11 EXOSC8 FXN INHBA MET PGK1 RAB11FIP3 RPA2 STIL TXNDC12

Column: oncotarget-09-29162-s002.xlsx-TableS6E_Redox_proli_genesets-Unnamed_58
Caption: 13X sequence coverage for the normal sample, with a fragment coverage at approximately 21X (**Supplementary Table 1A**)
Genes (13): COX7A2L DCTN1 DNAJC18 DR1 EZH2 G6PD IQGAP3 MMP14 PKM RAB11FIP4 RPS27A STMN1 TXNDC15

Column: oncotarget-09-29162-s002.xlsx-TableS6E_Redox_proli_genesets-Unnamed_59
Caption: 13X sequence coverage for the normal sample, with a fragment coverage at approximately 21X (**Supplementary Table 1A**)
Genes (13): COX7B DCTN2 DOCK4 EDN1 GINS1 GJB2 ITGB1 MMP2 PLAUR RAB35 RPS27L SUN2 TXNDC16

Column: oncotarget-09-29162-s002.xlsx-TableS6E_Redox_proli_genesets-Unnamed_60
Caption: 13X sequence coverage for the normal sample, with a fragment coverage at approximately 21X (**Supplementary Table 1A**)
Genes (13): CNOT9 COX7B2 DCTN3 DTL EDN2 GINS3 GLRX2 KLF11 MXI1 PRPS1 RACGAP1 TNKS TXNDC2

Column: oncotarget-09-29162-s002.xlsx-TableS6E_Redox_proli_genesets-Unnamed_61
Caption: 13X sequence coverage for the normal sample, with a fragment coverage at approximately 21X (**Supplementary Table 1A**)
Genes (13): COX7C DNM2 DUS4L EFNA1 GINS4 GPX1 LATS1 NME8 NOS2 PTGS2 RALA SFN TPX2

Column: oncotarget-09-29162-s002.xlsx-TableS6E_Redox_proli_genesets-Unnamed_62
Caption: 13X sequence coverage for the normal sample, with a fragment coverage at approximately 21X (**Supplementary Table 1A**)
Genes (13): COX8A DYNC1H1 EGF ESCO2 GPX5 GSPT1 LATS2 NOS3 RALB RP1 SOX4 TTK TXNDC5

Column: oncotarget-09-29162-s002.xlsx-TableS6E_Redox_proli_genesets-Unnamed_63
Caption: 13X sequence coverage for the normal sample, with a fragment coverage at approximately 21X (**Supplementary Table 1A**)
Genes (13): COX8C DYNC1I2 EGR1 EXO1 GSK3B H2AX MCM10 NPM1 RASA1 SAT1 TFDP1 TUBGCP2 TXNDC8

Column: oncotarget-09-29162-s002.xlsx-TableS6E_Redox_proli_genesets-Unnamed_64
Caption: 13X sequence coverage for the normal sample, with a fragment coverage at approximately 21X (**Supplementary Table 1A**)
Genes (13): CYC1 DYNLL1 EIF4A3 EXOSC2 GUCY1B1 H2AZ1 MCM2 NR4A1 RHOA SLC2A1 TFDP2 TUBGCP3 TXNDC9

Column: oncotarget-09-29162-s002.xlsx-TableS6E_Redox_proli_genesets-Unnamed_65
Caption: 13X sequence coverage for the normal sample, with a fragment coverage at approximately 21X (**Supplementary Table 1A**)
Genes (13): CNOT12 ELF3 ENSA EXOSC8 HDAC2 HELLS LHPP MCM3 NT5E RHOB SLC2A3 TUBGCP4 TXNL1

Column: oncotarget-09-29162-s002.xlsx-TableS6E_Redox_proli_genesets-Unnamed_66
Caption: 13X sequence coverage for the normal sample, with a fragment coverage at approximately 21X (**Supplementary Table 1A**)
Genes (13): ELL2 FBXL15 FBXL7 HDAC6 HMGA1 MCM4 NDUFA1 PDGFA RHOC SPP1 TP53 TUBGCP5 TXNRD1

Column: oncotarget-09-29162-s002.xlsx-TableS6E_Redox_proli_genesets-Unnamed_67
Caption: 13X sequence coverage for the normal sample, with a fragment coverage at approximately 21X (**Supplementary Table 1A**)
Genes (13): ENG FBXL7 FEN1 HIF1A HMGB2 MCM5 NDUFA10 PDK1 ROCK2 STC1 TP63 TUBGCP6 TXNRD2

Column: oncotarget-09-29162-s002.xlsx-TableS6E_Redox_proli_genesets-Unnamed_68
Caption: 13X sequence coverage for the normal sample, with a fragment coverage at approximately 21X (**Supplementary Table 1A**)
Genes (13): ENO1 FBXW11 FIGNL1 HMGB3 HMOX1 MCM6 NDUFA11 PFKFB3 ROPN1B TAGLN TP73 TXNRD3 WDR62

Column: oncotarget-09-29162-s002.xlsx-TableS6E_Redox_proli_genesets-Unnamed_69
Caption: 13X sequence coverage for the normal sample, with a fragment coverage at approximately 21X (**Supplementary Table 1A**)
Genes (11): CEP43 ENO3 FOXM1 HMMR HNRNPD MCM7 NDUFA2 PFKL TEK TRIAP1 XIAP

Column: oncotarget-09-29162-s002.xlsx-TableS6E_Redox_proli_genesets-Unnamed_70
Caption: 13X sequence coverage for the normal sample, with a fragment coverage at approximately 21X (**Supplementary Table 1A**)
Genes (11): ENPEP FOXM1 GEMIN4 HSPA1A JPT1 MCM8 NDUFA3 PGK1 TF UBA52 ZNF207

Column: oncotarget-09-29162-s002.xlsx-TableS6E_Redox_proli_genesets-Unnamed_71
Caption: 13X sequence coverage for the normal sample, with a fragment coverage at approximately 21X (**Supplementary Table 1A**)
Genes (10): COXFA4 EPO GADD45A GEMIN5 HNRNPD HSPA1B MNAT1 P4HTM TFF3 UBB

Column: oncotarget-09-29162-s002.xlsx-TableS6E_Redox_proli_genesets-Unnamed_72
Caption: 13X sequence coverage for the normal sample, with a fragment coverage at approximately 21X (**Supplementary Table 1A**)
Genes (11): COXFA4L2 ERRFI1 GINS1 HAUS1 HTRA2 HUS1 NPAT PKM SNX18 TFRC UBC

Column: oncotarget-09-29162-s002.xlsx-TableS6E_Redox_proli_genesets-Unnamed_73
Caption: 13X sequence coverage for the normal sample, with a fragment coverage at approximately 21X (**Supplementary Table 1A**)
Genes (11): ETS1 GINS2 HAUS2 IL18BP ILF3 NDUFA5 ORC1 PLAUR SNX33 TGFA WAC

Column: oncotarget-09-29162-s002.xlsx-TableS6E_Redox_proli_genesets-Unnamed_74
Caption: 13X sequence coverage for the normal sample, with a fragment coverage at approximately 21X (**Supplementary Table 1A**)
Genes (11): F3 GINS3 HAUS3 IL18RAP ING3 NDUFA6 ORC2 PMAIP1 SNX9 TGFB1 ZNF385A

Column: oncotarget-09-29162-s002.xlsx-TableS6E_Redox_proli_genesets-Unnamed_75
Caption: 13X sequence coverage for the normal sample, with a fragment coverage at approximately 21X (**Supplementary Table 1A**)
Genes (10): FABP5 GSTCD HAUS4 IL6 IPO7 NDUFA7 ORC3 PPP5C SON TGFB3

Column: oncotarget-09-29162-s002.xlsx-TableS6E_Redox_proli_genesets-Unnamed_76
Caption: 13X sequence coverage for the normal sample, with a fragment coverage at approximately 21X (**Supplementary Table 1A**)
Genes (10): FGF3 HAUS5 HELLS IMPACT KIF18B NDUFA8 ORC4 PROK1 SPAST TGM2

Column: oncotarget-09-29162-s002.xlsx-TableS6E_Redox_proli_genesets-Unnamed_77
Caption: 13X sequence coverage for the normal sample, with a fragment coverage at approximately 21X (**Supplementary Table 1A**)
Genes (10): FKBP4 HAUS6 HEMGN JAK2 KIF22 NDUFA9 ORC5 SERPINE1 SPIRE1 TH

Column: oncotarget-09-29162-s002.xlsx-TableS6E_Redox_proli_genesets-Unnamed_78
Caption: 13X sequence coverage for the normal sample, with a fragment coverage at approximately 21X (**Supplementary Table 1A**)
Genes (10): FLT1 HAUS7 HMGA2 KAT2B KIF2C NDUFAB1 ORC6 SLC2A1 SPIRE2 TXN

Column: oncotarget-09-29162-s002.xlsx-TableS6E_Redox_proli_genesets-Unnamed_79
Caption: 13X sequence coverage for the normal sample, with a fragment coverage at approximately 21X (**Supplementary Table 1A**)
Genes (10): FN1 HAUS8 HMMR KCNC2 KIF4A NDUFB1 PCNA SPTBN1 TERT VEGFA

Column: oncotarget-09-29162-s002.xlsx-TableS6E_Redox_proli_genesets-Unnamed_80
Caption: 13X sequence coverage for the normal sample, with a fragment coverage at approximately 21X (**Supplementary Table 1A**)
Genes (10): FOS HMMR IGF1R KDM6B KPNA2 NDUFB10 PHF8 STAMBP TF VIM

Column: oncotarget-09-29162-s002.xlsx-TableS6E_Redox_proli_genesets-Unnamed_81
Caption: 13X sequence coverage for the normal sample, with a fragment coverage at approximately 21X (**Supplementary Table 1A**)
Genes (10): FTL HSP90AA1 ILF3 KLF2 LBR NDUFB2 PIM2 STMN1 TFF3 XRCC5

Column: oncotarget-09-29162-s002.xlsx-TableS6E_Redox_proli_genesets-Unnamed_82
Caption: 13X sequence coverage for the normal sample, with a fragment coverage at approximately 21X (**Supplementary Table 1A**)
Genes (10): GAPDH INTU KDM8 KLF4 LIG1 NDUFB3 PKMYT1 TFRC TTC19 XRCC6

Column: oncotarget-09-29162-s002.xlsx-TableS6E_Redox_proli_genesets-Unnamed_83
Caption: 13X sequence coverage for the normal sample, with a fragment coverage at approximately 21X (**Supplementary Table 1A**)
Genes (9): AJUBA GBE1 IQGAP3 KLF6 LMNB1 NDUFB4 PLK2 TGFA USP8

Column: oncotarget-09-29162-s002.xlsx-TableS6E_Redox_proli_genesets-Unnamed_84
Caption: 13X sequence coverage for the normal sample, with a fragment coverage at approximately 21X (**Supplementary Table 1A**)
Genes (9): GLRX KBTBD6 KHDRBS1 LONP1 LUC7L3 NDUFB5 PLK3 TGFB3 ZFYVE26

Column: oncotarget-09-29162-s002.xlsx-TableS6E_Redox_proli_genesets-Unnamed_85
Caption: 13X sequence coverage for the normal sample, with a fragment coverage at approximately 21X (**Supplementary Table 1A**)
Genes (9): GPI KCNN4 LATS1 LRRK2 LYAR NDUFB6 POLA1 TGM2 ZNF365

Column: oncotarget-09-29162-s002.xlsx-TableS6E_Redox_proli_genesets-Unnamed_86
Caption: 13X sequence coverage for the normal sample, with a fragment coverage at approximately 21X (**Supplementary Table 1A**)
Genes (8): GPRC5A KIF11 MAD2L1 MAP3K5 MAPRE1 NDUFB7 POLA2 TPI1

Column: oncotarget-09-29162-s002.xlsx-TableS6E_Redox_proli_genesets-Unnamed_87
Caption: 13X sequence coverage for the normal sample, with a fragment coverage at approximately 21X (**Supplementary Table 1A**)
Genes (8): HAP1 KIF22 MAPK7 MASTL MCM2 NDUFB8 POLE VEGFA

Column: oncotarget-09-29162-s002.xlsx-TableS6E_Redox_proli_genesets-Unnamed_88
Caption: 13X sequence coverage for the normal sample, with a fragment coverage at approximately 21X (**Supplementary Table 1A**)
Genes (8): HBP1 KIF4A MAPT MCM3 MELK NDUFB9 POLE2 VIM

Column: oncotarget-09-29162-s002.xlsx-TableS6E_Redox_proli_genesets-Unnamed_89
Caption: 13X sequence coverage for the normal sample, with a fragment coverage at approximately 21X (**Supplementary Table 1A**)
Genes (7): HDAC1 KIFC1 MCM4 MDM2 MNAT1 NDUFC1 PPAT

Column: oncotarget-09-29162-s002.xlsx-TableS6E_Redox_proli_genesets-Unnamed_90
Caption: 13X sequence coverage for the normal sample, with a fragment coverage at approximately 21X (**Supplementary Table 1A**)
Genes (7): HDAC9 LAMC1 MCM5 MELK NDE1 NDUFC2 PPP3CA

Column: oncotarget-09-29162-s002.xlsx-TableS6E_Redox_proli_genesets-Unnamed_91
Caption: 13X sequence coverage for the normal sample, with a fragment coverage at approximately 21X (**Supplementary Table 1A**)
Genes (7): HERC3 LIG1 MCM6 MGMT NDUFS1 NEDD1 PPP6C

Column: oncotarget-09-29162-s002.xlsx-TableS6E_Redox_proli_genesets-Unnamed_92
Caption: 13X sequence coverage for the normal sample, with a fragment coverage at approximately 21X (**Supplementary Table 1A**)
Genes (7): ADGRL1 HERPUD1 MCM7 MGST1 NDUFS2 NEK2 PRIM1

Column: oncotarget-09-29162-s002.xlsx-TableS6E_Redox_proli_genesets-Unnamed_93
Caption: 13X sequence coverage for the normal sample, with a fragment coverage at approximately 21X (**Supplementary Table 1A**)
Genes (7): HGF LYAR MELK MMP3 NDUFS3 NES PRIM2

Column: oncotarget-09-29162-s002.xlsx-TableS6E_Redox_proli_genesets-Unnamed_94
Caption: 13X sequence coverage for the normal sample, with a fragment coverage at approximately 21X (**Supplementary Table 1A**)
Genes (7): HIF1A MBD4 MKI67 MPO NDUFS4 NINL RANBP1

Column: oncotarget-09-29162-s002.xlsx-TableS6E_Redox_proli_genesets-Unnamed_95
Caption: 13X sequence coverage for the normal sample, with a fragment coverage at approximately 21X (**Supplementary Table 1A**)
Genes (7): HK1 MCM2 MLH1 MPV17 NDUFS5 ODF2 RB1

Column: oncotarget-09-29162-s002.xlsx-TableS6E_Redox_proli_genesets-Unnamed_96
Caption: 13X sequence coverage for the normal sample, with a fragment coverage at approximately 21X (**Supplementary Table 1A**)
Genes (7): HK2 MCM3 MMS22L MT3 NDUFS6 OFD1 RBBP8

Column: oncotarget-09-29162-s002.xlsx-TableS6E_Redox_proli_genesets-Unnamed_97
Caption: 13X sequence coverage for the normal sample, with a fragment coverage at approximately 21X (**Supplementary Table 1A**)
Genes (7): HLA-DQB1 MCM4 MRE11 MTR NDUFS7 OPTN RCC1

Column: oncotarget-09-29162-s002.xlsx-TableS6E_Redox_proli_genesets-Unnamed_98
Caption: 13X sequence coverage for the normal sample, with a fragment coverage at approximately 21X (**Supplementary Table 1A**)
Genes (7): HMOX1 MCM5 MSH2 NDUFS8 NEFH PAFAH1B1 RHOU

Column: oncotarget-09-29162-s002.xlsx-TableS6E_Redox_proli_genesets-Unnamed_99
Caption: 13X sequence coverage for the normal sample, with a fragment coverage at approximately 21X (**Supplementary Table 1A**)
Genes (7): HMOX2 MCM7 MTHFD2 NDUFV1 NET1 PCM1 RPA1

Column: oncotarget-09-29162-s002.xlsx-TableS6E_Redox_proli_genesets-Unnamed_100
Caption: 13X sequence coverage for the normal sample, with a fragment coverage at approximately 21X (**Supplementary Table 1A**)
Genes (7): HSPA5 MCM8 MXD3 NDUFV2 NFE2L1 PCNT RPA2

Column: oncotarget-09-29162-s002.xlsx-TableS6E_Redox_proli_genesets-Unnamed_101
Caption: 13X sequence coverage for the normal sample, with a fragment coverage at approximately 21X (**Supplementary Table 1A**)
Genes (7): HSPD1 MDN1 MYBL2 NDUFV3 NFE2L2 PHLDA1 RPA3

Column: oncotarget-09-29162-s002.xlsx-TableS6E_Redox_proli_genesets-Unnamed_102
Caption: 13X sequence coverage for the normal sample, with a fragment coverage at approximately 21X (**Supplementary Table 1A**)
Genes (7): HSPH1 MELK MYC NGFR PKMYT1 PPA1 RPA4

Column: oncotarget-09-29162-s002.xlsx-TableS6E_Redox_proli_genesets-Unnamed_103
Caption: 13X sequence coverage for the normal sample, with a fragment coverage at approximately 21X (**Supplementary Table 1A**)
Genes (7): HYOU1 MITF NAA38 NOS3 PLCB1 PPA2 RPS6

Column: oncotarget-09-29162-s002.xlsx-TableS6E_Redox_proli_genesets-Unnamed_104
Caption: 13X sequence coverage for the normal sample, with a fragment coverage at approximately 21X (**Supplementary Table 1A**)
Genes (7): CENPU ICAM1 NAP1L1 NQO1 PLK1 RPS6KB1 SDHA

Column: oncotarget-09-29162-s002.xlsx-TableS6E_Redox_proli_genesets-Unnamed_105
Caption: 13X sequence coverage for the normal sample, with a fragment coverage at approximately 21X (**Supplementary Table 1A**)
Genes (7): ID2 MPHOSPH9 NASP NR4A2 PLK3 RRM2 SDHB

Column: oncotarget-09-29162-s002.xlsx-TableS6E_Redox_proli_genesets-Unnamed_106
Caption: 13X sequence coverage for the normal sample, with a fragment coverage at approximately 21X (**Supplementary Table 1A**)
Genes (7): IFI27 MTHFD2 NBN OXR1 PLK4 SDHC SKP2

Column: oncotarget-09-29162-s002.xlsx-TableS6E_Redox_proli_genesets-Unnamed_107
Caption: 13X sequence coverage for the normal sample, with a fragment coverage at approximately 21X (**Supplementary Table 1A**)
Genes (7): IGF2 MYB NCAPD2 PARK7 PPM1D SDHD SPDYA

Column: oncotarget-09-29162-s002.xlsx-TableS6E_Redox_proli_genesets-Unnamed_108
Caption: 13X sequence coverage for the normal sample, with a fragment coverage at approximately 21X (**Supplementary Table 1A**)
Genes (7): IGFBP1 MYBL2 NME1 PARP1 PPP1CB TCIRG1 TFDP3

Column: oncotarget-09-29162-s002.xlsx-TableS6E_Redox_proli_genesets-Unnamed_109
Caption: 13X sequence coverage for the normal sample, with a fragment coverage at approximately 21X (**Supplementary Table 1A**)
Genes (7): IGFBP2 MYC NOLC1 PAX2 PPP1R12A TRIM71 UQCR10

Column: oncotarget-09-29162-s002.xlsx-TableS6E_Redox_proli_genesets-Unnamed_110
Caption: 13X sequence coverage for the normal sample, with a fragment coverage at approximately 21X (**Supplementary Table 1A**)
Genes (7): IGFBP3 MYO5A NOP56 PCGF2 PPP1R12B TYMS UQCR11

Column: oncotarget-09-29162-s002.xlsx-TableS6E_Redox_proli_genesets-Unnamed_111
Caption: 13X sequence coverage for the normal sample, with a fragment coverage at approximately 21X (**Supplementary Table 1A**)
Genes (7): IGFBP5 NAP1L1 NUDT21 PDCD10 PPP2R1A UQCRB USP37

Column: oncotarget-09-29162-s002.xlsx-TableS6E_Redox_proli_genesets-Unnamed_112
Caption: 13X sequence coverage for the normal sample, with a fragment coverage at approximately 21X (**Supplementary Table 1A**)
Genes (7): IL6 NCAPD2 NUP107 PDGFD PPP2R2A UQCRC1 ZPR1

Column: oncotarget-09-29162-s002.xlsx-TableS6E_Redox_proli_genesets-Unnamed_113
Caption: 13X sequence coverage for the normal sample, with a fragment coverage at approximately 21X (**Supplementary Table 1A**)
Genes (6): CXCL8 NCAPG2 NUP153 PDGFRA PRKACA UQCRC2

Column: oncotarget-09-29162-s002.xlsx-TableS6E_Redox_proli_genesets-Unnamed_114
Caption: 13X sequence coverage for the normal sample, with a fragment coverage at approximately 21X (**Supplementary Table 1A**)
Genes (6): INSIG1 NCAPH NUP205 PDK1 PRKAR2B UQCRFS1

Column: oncotarget-09-29162-s002.xlsx-TableS6E_Redox_proli_genesets-Unnamed_115
Caption: 13X sequence coverage for the normal sample, with a fragment coverage at approximately 21X (**Supplementary Table 1A**)
Genes (6): IRF6 NDE1 ORC2 PDK2 RAB8A UQCRH

Column: oncotarget-09-29162-s002.xlsx-TableS6E_Redox_proli_genesets-Unnamed_116
Caption: 13X sequence coverage for the normal sample, with a fragment coverage at approximately 21X (**Supplementary Table 1A**)
Genes (6): ITGA5 NEK2 ORC6 PENK RPS27A UQCRQ

Column: oncotarget-09-29162-s002.xlsx-TableS6E_Redox_proli_genesets-Unnamed_117
Caption: 13X sequence coverage for the normal sample, with a fragment coverage at approximately 21X (**Supplementary Table 1A**)
Genes (5): JUN NETO2 PA2G4 PINK1 SDCCAG8

Column: oncotarget-09-29162-s002.xlsx-TableS6E_Redox_proli_genesets-Unnamed_118
Caption: 13X sequence coverage for the normal sample, with a fragment coverage at approximately 21X (**Supplementary Table 1A**)
Genes (5): KDR NEXN PAICS PKD2 SFI1

Column: oncotarget-09-29162-s002.xlsx-TableS6E_Redox_proli_genesets-Unnamed_119
Caption: 13X sequence coverage for the normal sample, with a fragment coverage at approximately 21X (**Supplementary Table 1A**)
Genes (5): KRT14 NUF2 PAN2 PLA2R1 SKP1

Column: oncotarget-09-29162-s002.xlsx-TableS6E_Redox_proli_genesets-Unnamed_120
Caption: 13X sequence coverage for the normal sample, with a fragment coverage at approximately 21X (**Supplementary Table 1A**)
Genes (5): KRT18 NUP133 PCNA PLEKHA1 SKP2

Column: oncotarget-09-29162-s002.xlsx-TableS6E_Redox_proli_genesets-Unnamed_121
Caption: 13X sequence coverage for the normal sample, with a fragment coverage at approximately 21X (**Supplementary Table 1A**)
Genes (5): KRT19 NUP85 PDS5B PML SSNA1

Column: oncotarget-09-29162-s002.xlsx-TableS6E_Redox_proli_genesets-Unnamed_122
Caption: 13X sequence coverage for the normal sample, with a fragment coverage at approximately 21X (**Supplementary Table 1A**)
Genes (5): LDHA NUSAP1 PHF5A PNPT1 TAF2

Column: oncotarget-09-29162-s002.xlsx-TableS6E_Redox_proli_genesets-Unnamed_123
Caption: 13X sequence coverage for the normal sample, with a fragment coverage at approximately 21X (**Supplementary Table 1A**)
Genes (5): LDHB PAICS PLK1 PPARGC1A TERF1

Column: oncotarget-09-29162-s002.xlsx-TableS6E_Redox_proli_genesets-Unnamed_124
Caption: 13X sequence coverage for the normal sample, with a fragment coverage at approximately 21X (**Supplementary Table 1A**)
Genes (5): LEP PALB2 PLK4 PPARGC1B TPD52L1

Column: oncotarget-09-29162-s002.xlsx-TableS6E_Redox_proli_genesets-Unnamed_125
Caption: 13X sequence coverage for the normal sample, with a fragment coverage at approximately 21X (**Supplementary Table 1A**)
Genes (5): LGALS1 PBK PMS2 PPIF TPX2

Column: oncotarget-09-29162-s002.xlsx-TableS6E_Redox_proli_genesets-Unnamed_126
Caption: 13X sequence coverage for the normal sample, with a fragment coverage at approximately 21X (**Supplementary Table 1A**)
Genes (5): LONP1 PBX3 PNN PPP5C TUBA1A

Column: oncotarget-09-29162-s002.xlsx-TableS6E_Redox_proli_genesets-Unnamed_127
Caption: 13X sequence coverage for the normal sample, with a fragment coverage at approximately 21X (**Supplementary Table 1A**)
Genes (5): LOX PFAS POLA2 PRDX1 TUBA4A

Column: oncotarget-09-29162-s002.xlsx-TableS6E_Redox_proli_genesets-Unnamed_128
Caption: 13X sequence coverage for the normal sample, with a fragment coverage at approximately 21X (**Supplementary Table 1A**)
Genes (5): LRP1 PGM2L1 POLD1 PRDX2 TUBB

Column: oncotarget-09-29162-s002.xlsx-TableS6E_Redox_proli_genesets-Unnamed_129
Caption: 13X sequence coverage for the normal sample, with a fragment coverage at approximately 21X (**Supplementary Table 1A**)
Genes (5): MAP4 PLAGL1 POLD2 PRDX3 TUBB4A

Column: oncotarget-09-29162-s002.xlsx-TableS6E_Redox_proli_genesets-Unnamed_130
Caption: 13X sequence coverage for the normal sample, with a fragment coverage at approximately 21X (**Supplementary Table 1A**)
Genes (5): MET PLK1 POLD3 PRDX5 TUBB4B

Column: oncotarget-09-29162-s002.xlsx-TableS6E_Redox_proli_genesets-Unnamed_131
Caption: 13X sequence coverage for the normal sample, with a fragment coverage at approximately 21X (**Supplementary Table 1A**)
Genes (5): MIF POLA1 POLE PRKAA1 TUBG1

Column: oncotarget-09-29162-s002.xlsx-TableS6E_Redox_proli_genesets-Unnamed_132
Caption: 13X sequence coverage for the normal sample, with a fragment coverage at approximately 21X (**Supplementary Table 1A**)
Genes (5): MMP13 POLD1 POLE4 PRKCD UBA52

Column: oncotarget-09-29162-s002.xlsx-TableS6E_Redox_proli_genesets-Unnamed_133
Caption: 13X sequence coverage for the normal sample, with a fragment coverage at approximately 21X (**Supplementary Table 1A**)
Genes (5): MMP2 POLE2 POP7 PRKD1 UBB

Column: oncotarget-09-29162-s002.xlsx-TableS6E_Redox_proli_genesets-Unnamed_134
Caption: 13X sequence coverage for the normal sample, with a fragment coverage at approximately 21X (**Supplementary Table 1A**)
Genes (5): MMP7 POLI PPM1D PRKRA UBC

Column: oncotarget-09-29162-s002.xlsx-TableS6E_Redox_proli_genesets-Unnamed_135
Caption: 13X sequence coverage for the normal sample, with a fragment coverage at approximately 21X (**Supplementary Table 1A**)
Genes (5): MPI POLR1E PPP1R8 PRODH USH1C

Column: oncotarget-09-29162-s002.xlsx-TableS6E_Redox_proli_genesets-Unnamed_138
Caption: 13X sequence coverage for the normal sample, with a fragment coverage at approximately 21X (**Supplementary Table 1A**)
Genes (5): MUC1 PRKDC PSIP1 PYCR1 YWHAE

Column: oncotarget-09-29162-s002.xlsx-TableS6E_Redox_proli_genesets-Unnamed_139
Caption: 13X sequence coverage for the normal sample, with a fragment coverage at approximately 21X (**Supplementary Table 1A**)
Genes (5): MXI1 PRPS1 PUS7 PYCR2 YWHAG
